Gene lists read by software from the paper's tables and supplementary files (Rummagene). Names were converted to human gene symbols, whatever the organism studied; row order is not kept.

Genes (9): MMP12, MMP13, MMP14, MMP2, MMP3, MMP7, MMP8, MMP9, TIMP1
Column: BMRI2018-7274517.nxml--Unnamed_0

Paper: PMC5994312
